Paper: PMC7851394
Source: Rummagene, which extracts columns of genes from supplementary tables. Genes are given as human symbols even where the study used another organism, and not in the table's order.

Column: 41416_2020_1120_MOESM1_ESM.docx-1-Biomarkers
Caption: hypotheses for biomarker-driven treatments. SCALOP was a multi-centre randomised Phase 2 trial (n = **1**)  Supplementary Materials
Genes (19): CCL11, CCL2, CCL27, CCL5, CCL7, CXCL1, CXCL10, CXCL8, CXCL9, HGF, IFNA1, IL10, IL18, IL3, IL6, IL7, KITLG, MIF, TNFSF10
